Paper: PMC5341194
Source: Rummagene, which extracts columns of genes from supplementary tables. Genes are given as human symbols even where the study used another organism, and not in the table's order.

Column: 13046_2017_504_MOESM2_ESM.xlsx-Sheet1-Sequences_of_qRT-PCR_primers
Genes (9): CCND1, CCNE1, CCNE2, CDK1, CDK4, CDK6, CDKN1A, CDKN1B, E2F8

Column: 13046_2017_504_MOESM1_ESM.xlsx-Sheet1-Gene_symbol
Genes (141): ACTR3, ADAM19, ALPK2, ANLN, ARHGAP11A, ARHGAP11B, ASPM, AURKA, AURKB, BIRC5, BLM, BMAL2, BRCA2, BRIP1, BUB1, BUB1B, CAMK4, CASP3, CCDC18, CCNA2, CCNB2, CCR4, CDC25C, CDCA2, CDCA3, CDCA5, CDCA8, CDK1, CDK5R1, CDKN3, CENPA, CENPE, CENPF, CENPI, CENPL, CEP55, CGAS, CIP2A, CKAP2, CKAP2L, CLSPN, CRLF3, CSF2RB, DBF4, DDIAS, DEPDC1, DIAPH3, DLGAP5, DNMT1, DOCK2, E2F2, E2F7, ERCC6L, ESCO2, ESPL1, EXO1, EZH2, FANCD2, FANCI, FIRRM, FOXM1, GPSM2, GTSE1, HASPIN, HJURP, HMMR, IQGAP3, ITGA4, KIF11, KIF14, KIF15, KIF18B, KIF20A, KIF23, KIF2C, KIF4A, KIFC1, KNL1, KPNA2, LMNB1, MAD2L1, MCM10, MELK, MKI67, MND1, MTBP, MTFR2, MYBL1, MYBL2, MYD88, NCAPG, NCAPH, NDC80, NDE1, NEIL3, NEK2, NUF2, NUSAP1, OIP5, ORC1, PARPBP, PBK, PIMREG, PLK1, PLK4, POLQ, PPP1R18, PRC1, PRR11, RACGAP1, RAD51, RAD51AP1, RAP2C, RRM2, RUMY1, RUMY2, RUMY4, SACK1D, SGO1, SGO2, SHCBP1, SKA1, SKA3, SMC4, SPC24, SPC25, STIL, TACC3, TLR6, TNFRSF9, TOP2A, TPM4, TPX2, TRIM59, TRIP13, TROAP, TTK, UBE2C, UHRF1, WIPF1, ZWILCH
